Paper: PMC9325801
Source: Rummagene, which extracts columns of genes from supplementary tables. Genes are given as human symbols even where the study used another organism, and not in the table's order.

Column: 204_2022_3325_MOESM1_ESM.docx-0-Unnamed_4; 204_2022_3325_MOESM1_ESM.docx-0-Unnamed_5
Caption: Supplementary file1 (DOCX 51 KB)
Genes (19): CUX2 BRAP RPL6 PTPN11 RPH3A GIT2 ACAD10 CCDC63 DDX17 MYL2 NAA25 HECTD4 NR6A1 ATXN2 TRAFD1 OAS1 ALDH2 ARPP21 OAS3
